Paper: PMC12667478 (part 3 of 3)
Gene lists read by software from the paper's tables and supplementary files (Rummagene). Names were converted to human gene symbols, whatever the organism studied; row order is not kept.

Column: ADVS-12-e09344-s002.xlsx-F_bulk_RNA-seq_up_gene-gene_name
Genes (2099): A2ML1 A4GALT AADACL2 ABCA12 ABCA13 ABCB6 ABCC1 ABCC5 ABCF3 ABHD1 ABHD17C ABHD3 ABRACL ABTB3 ACAP2 ACBD6 ACOT11 ACP4 ACP7 ACRV1 ACTL6A ACTR3B ADAD2 ADAM12 ADAM23 ADAMDEC1 ADAMTS12 ADAMTS14 ADAMTSL5 ADD2 ADGRB2 ADGRF3 ADGRF4 ADH4 ADH6 ADH7 ADK ADM2 ADORA2B AEBP2 AGMAT AHCY AHNAK2 AK4 AKR1B10 AKR1B15 AKR1C1 AKR1C2 AKR1C3 AKR1C4 ALDH18A1 ALDH1B1 ALDH1L2 ALDH3A1 ALDH3B2 ALDOA ALDOC ALG10 ALG1L2 ALG3 ALOX12B ALOXE3 ALYREF AMER1 AMMECR1 AMPD3 AMTN ANAPC1 ANKRD13B ANKRD22 ANKRD63 ANKUB1 ANLN ANXA8 AOPEP AP1S1 AP2M1 AP3B2 APBA2 APOBEC3B APOO APTX ARHGAP11A ARHGAP11A-SCG5 ARHGAP11B ARHGAP32 ARHGAP39 ARHGAP8 ARHGEF16 ARHGEF19 ARHGEF35 ARHGEF4 ARL4D ARTN ASCL2 ASCL5 ASF1B ASIC1 ASNS ASPHD2 ASPM ASPNAT ATAD2 ATAD2B ATAD5 ATF5 ATP11B ATP12A ATP13A3 ATP2A1 ATP5MC1 ATP6V1C2 ATP6V1E2 ATR ATXN10 AURKA AURKB AUTS2 AVEN B3GALNT2 B3GNT3 B3GNT5 B4GALNT1 B4GALNT3 B4GALNT4 B4GALT2 B4GALT4 B4GALT6 BAG4 BAIAP2L2 BANP BARD1 BARX1 BARX2 BASP1 BBOX1 BCAN BCAS4 BCL11A BCL11B BCL2L10 BCL7A BDH1 BEND3 BICD1 BICD2 BICDL1 BID BIK BIRC5 BLACAT1 BLM BMAL2 BMP7 BNC1 BOLA2 BOLA2-SMG1P6 BOLA3 BOP1 BORCS5 BRCA1 BRCA2 BRD4 BRI3BP BRIP1 BRIX1 BUB1 BUB1B BUB1B-PAK6 BYSL BZW2 C12orf75 C17orf100 C19orf73 C1GALT1C1L C1QBP C1QL1 C1QL4 C1QTNF12 C1QTNF6 C1orf226 C1orf74 C20orf144 C20orf204 C21orf58 C21orf91 C2CD4A C5orf34 C6orf132 C6orf15 C6orf52 CA12 CA9 CABLES2 CABYR CACYBP CAD CADM4 CALB1 CALML3 CALML5 CALML6 CAMK2N2 CAMKMT CAPN14 CAPNS2 CARD11 CARMIL3 CASK CASKIN1 CASP14 CASTOR2 CBFA2T2 CBLC CBR1 CBR3 CBX1 CBX2 CBX8 CCDC134 CCDC136 CCDC137 CCDC138 CCDC167 CCDC177 CCDC190 CCDC34 CCDC86 CCDC87 CCDC91 CCL26 CCN4 CCNA2 CCNB1 CCNB2 CCNE1 CCNE2 CCNF CCNO CCNQ CCT3 CCT4 CCT5 CCT6A CD109 CD200R1L CD24 CDC20 CDC25A CDC25C CDC45 CDC6 CDC7 CDCA2 CDCA3 CDCA4 CDCA5 CDCA7 CDCA8 CDCP1 CDH1 CDH24 CDH3 CDHR1 CDIN1 CDK1 CDK4 CDK5R1 CDK5RAP2 CDK6 CDK8 CDKAL1 CDKN2A CDKN3 CDT1 CDYL CEBPG CEL CELSR2 CELSR3 CEMIP CEND1 CENPE CENPF CENPH CENPI CENPK CENPL CENPM CENPN CENPQ CENPU CENPW CENPX CEP152 CEP19 CEP55 CEP76 CEP85 CEP97 CERCAM CERS3 CERS4 CERS6 CFAP251 CFAP92 CGB7 CGREF1 CHAC1 CHAC2 CHAF1A CHAF1B CHCHD10 CHCHD6 CHD7 CHEK1 CHEK2 CHGB CHIC2 CHODL CHP2 CHRNA5 CHRNG CHST7 CHTF18 CHURC1 CHURC1-FNTB CIART CIB2 CILK1 CILP2 CIP2A CKAP2 CKAP2L CKAP4 CKAP5 CKMT1A CKMT1B CKS1B CKS2 CLASP1 CLCA2 CLCA4 CLCN2 CLDN1 CLDN17 CLDN20 CLEC2L CLGN CLMB CLNS1A CLSPN CLSTN1 CLTCL1 CMIP CNFN CNNM1 CNTN1 COA6 COCH COL10A1 COL11A1 COL17A1 COL1A1 COL3A1 COL4A5 COL4A6 COL5A1 COL5A2 COL7A1 COP1 COQ3 COX6B2 CPAP CPNE7 CPSF3 CRABP1 CRABP2 CRCT1 CRISPLD1 CRNN CRYBB3 CRYBG2 CSAG1 CSAG3 CSE1L CSNK1G1 CSNK2A1 CSNK2A3 CST1 CST4 CSTA CSTF2 CSTL1 CTHRC1 CTPS1 CTSV CTU1 CXCL13 CXCL14 CYC1 CYP24A1 CYP26A1 CYP27B1 CYP2C18 CYP2S1 CYP2W1 CYP4F11 CYP4F3 CYRIB DAP3 DAPL1 DARS2 DBF4 DBF4B DCAF12L2 DCAF13 DCAKD DCST1 DCTPP1 DCUN1D1 DCUN1D5 DDN DDR1 DDX10 DDX11 DDX49 DEFB131B DENND1A DENND2C DEPDC1 DEPDC1B DEPDC7 DGKA DHCR7 DHFR DHRS11 DHRS13 DHX35 DHX8 DIO2 DIP2B DIPK2A DIRAS2 DKC1 DLG1 DLG5 DLGAP5 DLK2 DLL3 DLX1 DLX2 DLX5 DLX6 DMP1 DMRT2 DMRT3 DMRTA2 DNA2 DNAJB11 DNAJC19 DNM1 DNMT3B DNPH1 DOLPP1 DPF1 DPY30 DPYSL4 DQX1 DRC9 DRD4 DSC1 DSC2 DSC3 DSCC1 DSG1 DSG2 DSG3 DSN1 DSP DTD1 DTL DTNB DTX2 DTYMK DUS4L DUSP14 DUSP9 DVL3 DYNLT2 DYNLT2B E2F1 E2F2 E2F3 E2F7 E2F8 ECT2 EDARADD EDDM13 EEF1A2 EEF1AKMT4 EEF1AKMT4-ECE2 EEFSEC EEIG1 EFNA3 EFNA4 EFS EGFR EHBP1 EHHADH EHMT1 EIF2B5 EIF3B EIF4EBP1 EIF4G1 EIF4G3 EIF5A2 EIF5AL1 EIPR1 ELOVL4 ELOVL6 EME1 EMILIN3 EMX1 EN1 EN2 ENO1 ENOX2 ENTPD3 ENTPD7 ENTREP3 EPHB3 EPN3 EPOP EPPK1 ERCC6L ERFE ERO1A ERVMER34-1 ESCO1 ESCO2 ESPL1 ESPN ESRP1 ETNK2 ETV4 EXO1 EXOC6B EXOSC2 EXOSC4 EXOSC5 EXT1 EYA2 EZH2 F12 F2RL1 F2RL2 FAAP24 FADS6 FAF1 FAM110C FAM111B FAM117B FAM131A FAM135A FAM151A FAM162A FAM169A FAM171A2 FAM181B FAM186B FAM220A FAM222A FAM25A FAM3C FANCD2 FANCD2OS FANCE FANCG FANCI FAP FASTKD4 FAT1 FAT2 FAXC FBF1 FBL FBN2 FBP2 FBXL18 FBXL19 FBXO27 FBXO32 FBXO41 FBXO43 FBXO45 FBXO5 FBXW10B FDXR FEN1 FERMT1 FETUB FEZF1 FGF11 FGF19 FGFBP1 FGFR3 FHIP1A FHL2 FIGNL1 FJX1 FKBP4 FLAD1 FLG FLG2 FLRT1 FLVCR1 FNDC3B FNDC8 FOLH1 FOXD1 FOXD3 FOXE1 FOXH1 FOXI3 FOXK1 FOXL2 FOXL2NB FOXM1 FOXN1 FOXP3 FOXRED2 FREY1 FRK FRMD6 FRRS1 FSAF1 FSBP FSCN1 FSD1 FSIP2 FST FUT2 FUT6 FUT8 FXR1 FXYD3 FYTTD1 FZD10 FZD3 FZD6 FZD7 FZD9 G6PD GABRE GABRQ GAL GALK1 GALNT1 GALNT14 GALNT3 GALNT7 GAMT GAN GAPDH GAPDHS GAREM2 GARS1 GAST GBP6 GBX2 GCAT GCGR GCLC GCLM GCSH GDA GDAP1 GDPD2 GEMIN6 GEN1 GGCT GGH GGN GINS1 GINS2 GINS3 GINS4 GJA3 GJA9 GJB2 GJB3 GJB4 GJB5 GJB6 GJB7 GLI2 GLRX3 GLS2 GLTP GMDS GMNN GMPS GNB3 GNG13 GNG4 GNGT1 GOT2 GP1BB GPC1 GPC2 GPI GPR15LG GPR50 GPR87 GPRIN1 GPT2 GPX2 GREM1 GRHL1 GRHL2 GRHL3 GRIN2D GRTP1 GSDMC GSR GSTA1 GTF2E2 GTF2F2 GTF2IRD1 GTPBP3 GTSE1 H1-2 H1-3 H1-4 H1-5 H2AC11 H2AC12 H2AC13 H2AC14 H2AC15 H2AC16 H2AC17 H2AC18 H2AC19 H2AC20 H2AC21 H2AC25 H2AC4 H2AC6 H2AC7 H2AC8 H2AX H2AZ1 H2BC10 H2BC11 H2BC12 H2BC13 H2BC14 H2BC15 H2BC17 H2BC21 H2BC26 H2BC4 H2BC5 H2BC6 H2BC7 H2BC8 H2BC9 H3C10 H3C12 H3C13 H3C2 H3C3 H3C4 H3C6 H3C7 H3C8 H4C11 H4C12 H4C15 H4C2 H4C3 H4C4 H4C5 H4C8 H4C9 HAP1 HAS3 HASPIN HAUS8 HDDC2 HDGF HELLS HEPHL1 HES2 HILPDA HJURP HK2 HLCS HLTF HMBS HMGA1 HMGA2 HMGB2 HMGB3 HMMR HORMAD1 HOXA1 HOXA10 HOXA11 HOXA13 HOXA9 HOXB13 HOXB7 HOXB8 HOXB9 HOXC10 HOXC11 HOXC13 HOXC4 HOXC6 HOXC8 HOXC9 HOXD10 HOXD11 HOXD13 HOXD8 HOXD9 HPCA HPDL HPRT1 HR HRAS HRNR HROB HRURF HS3ST3A1 HS6ST1 HS6ST2 HSD11B2 HSPA4L HSPB1 HSPD1 HSPE1 HSPE1-MOB4 IARS1 IDH2 IFFO2 IGF1R IGF2BP1 IGF2BP2 IGF2BP3 IGFBP2 IGFBP3 IGFL1 IGFL2 IGFL3 IGSF3 IGSF9 IKBKE IL11 IL12RB2 IL1RAP IL20RB IL22RA1 IL23A IL36A IL36G IL36R IL36RN IL4I1 ILF2 IMPA2 INA INAVA INCENP INHBE INTS13 INTS8 INVS IPO4 IPPK IQANK1 IQGAP3 IRAK1 IRF6 IRX4 ISL2 ITGA11 ITGA2 ITGA6 ITGB4 ITGB8 ITPKA IVL JAG1 JAG2 JAKMIP3 JARID2 JPT1 JPT2 JUP KCMF1 KCNG1 KCNJ14 KCNK1 KCNMB2 KCNMB3 KCTD1 KDELR3 KDF1 KDM5B KEAP1 KHDC1 KHDC1L KHDC4 KHK KIAA1217 KIAA1549 KIAA1671 KICS2 KIF11 KIF14 KIF15 KIF18A KIF18B KIF1A KIF20A KIF20B KIF21A KIF22 KIF23 KIF24 KIF26B KIF2C KIF3C KIF4A KIF7 KIFC1 KISS1R KLC3 KLF5 KLHDC7B KLHDC8A KLHL13 KLHL24 KLHL31 KLK12 KLK14 KLK6 KLK8 KLK9 KLRG2 KNL1 KNOP1 KNSTRN KNTC1 KPNA2 KPNA4 KPRP KREMEN1 KREMEN2 KRT1 KRT10 KRT13 KRT14 KRT15 KRT16 KRT17 KRT19 KRT23 KRT3 KRT31 KRT34 KRT37 KRT5 KRT6A KRT6B KRT6C KRT74 KRT75 KRT77 KRT78 KRT80 KRT81 KRT9 KRTAP19-1 KRTAP4-1 KRTCAP3 KRTDAP KYAT1 L2HGDH LAD1 LAMA1 LAMB3 LAPTM4B LARGE2 LCE1F LCE3A LCE3D LCE3E LCLAT1 LCOR LCTL LDAH LDHA LDLRAD3 LEF1 LEMD1 LENEP LGALS7 LGALS7B LGR4 LHFPL5 LHX5 LIG1 LIN9 LINC02210-CRHR1 LMNB1 LMNB2 LOC100533997 LORICRIN LOXL1 LOXL2 LPAR3 LPAR5 LRATD1 LRFN1 LRFN4 LRIG3 LRP12 LRP8 LRPPRC LRR1 LRRC1 LRRC15 LRRC4 LRRC8D LRRC8E LSG1 LSM1 LSM12 LSM4 LSR LTB4R LY6D LY6K LYLDT1 LYPD3 LYPD6B LYPLA1 LYRM4 MAB21L3 MACROD1 MACROH2A2 MAD2L1 MAGEA10 MAGEA11 MAGEA3 MAGEA4 MAGEA6 MAGEA9 MAGEA9B MAGED4 MAGED4B MAGEF1 MALSU1 MAP1B MAP3K13 MAP6D1 MAP7 MAPK6 MAPK8IP2 MARK1 MARS2 MARVELD3 MASTL MCC MCF2L2 MCIDAS MCM10 MCM2 MCM3 MCM4 MCM5 MCM6 MCM7 MCM8 MCTS2 MDFI MDK ME1 MED27 MELK MELTF MEMO1 MEST METAP1 METTL1 METTL2A METTL8 MEX3A MFAP2 MFN1 MGME1 MICAL3 MICALL1 MIF MIMS1 MIOX MIP MIS18A MIX23 MIXL1 MKI67 MKKS MKRN3 MLLT11 MMACHC MMP1 MMP10 MMP11 MMP12 MMP13 MMP14 MMP17 MMP3 MMP9 MMS22L MNAT1 MND1 MOCOS MORC2 MPHOSPH9 MPLKIP MPPED1 MRAP2 MRGBP MRM1 MRPL12 MRPL13 MRPL15 MRPL21 MRPL24 MRPL3 MRPL36 MRPL4 MRPL47 MRPL58 MRPS12 MRPS17 MRPS26 MRPS28 MSGN1 MSH2 MSI1 MSI2 MSL3B MTCL1 MTERF1 MTFP1 MTFR2 MTHFD1L MTHFD2 MTX2 MUC4 MXRA5 MYBL2 MYCL MYEOV MYNN MYO19 MYO1E MZT1 MZT2A NAA20 NAA25 NAA50 NALF2 NANP NAT10 NAV1 NAXE NCAPD2 NCAPG NCAPG2 NCAPH NCBP2 NCBP2AS2 NCCRP1 NCK1 NCS1 NDC1 NDC80 NDRG1 NDUFB5 NECAB2 NECTIN1 NECTIN4 NEFL NEIL3 NEK2 NELL2 NEMP1 NET1 NETO2 NEUROD2 NFE2L2 NGB NHERF1 NHS NHSL3 NIFK NIPAL1 NIPAL4 NIPSNAP1 NKPD1 NKX1-2 NKX2-3 NKX2-5 NKX3-2 NKX6-1 NLE1 NLN NLRP10 NME1 NME1-NME2 NME2 NMNAT3 NMU NNAT NOL10 NOP2 NOP56 NOPCHAP1 NOTCH3 NPAS2 NPBWR1 NPM3 NPPC NPW NQO1 NR0B1 NR2C2AP NRARP NRCAM NRTN NSD3 NSDHL NSMCE2 NT5C1B NT5DC1 NT5DC3 NT5DC4 NTAQ1 NTN1 NTRK2 NTS NUAK2 NUDT1 NUDT11 NUDT19 NUDT8 NUF2 NUP155 NUP205 NUP210 NUP35 NUP37 NUP93 NUSAP1 NXPH4 OCIAD2 ODC1 OGDHL OIP5 OLA1 OPA1 OR11H7 OR2B6 OR6J1 OR7A5 ORC1 ORC5 ORC6 OSBP2 OSGIN1 OTOP2 OTOP3 OTX1 OTX2 OVOL1 OVOL2 OVOL3 P3H3 P3H4 PABPC1 PABPC3 PACC1 PACSIN3 PADI1 PADI3 PAFAH1B3 PAICS PAK1 PAK1IP1 PAK6 PALB2 PALS2 PANX2 PAQR4 PARD3 PARD6G PARL PARP1 PARPBP PARS2 PAX9 PBK PC PCDH19 PCDH7 PCLAF PCNA PCNX2 PCSK6 PCYT1A PDCD10 PDCD2L PDCD5 PDIA4 PDIA6 PDK1 PDLIM4 PDSS1 PDXP PEDS1 PERM1 PERP PFDN2 PFKFB4 PFKP PFN2 PGAM1 PGAM4 PGAM5 PGBD5 PGD PGF PGK1 PGLYRP3 PGLYRP4 PGM2 PHF6 PHGDH PHKA1 PHLDB3 PHLPP1 PI15 PI3 PIF1 PIGU PIGW PIGX PIK3CA PIK3R2 PIMREG PIR PITX1 PITX2 PKM PKMYT1 PKP1 PKP3 PLA2R1 PLAAT1 PLAU PLCH2 PLCXD2 PLD1 PLD4 PLEK2 PLEKHA8 PLEKHG3 PLEKHG4B PLEKHG6 PLEKHN1 PLGRKT PLK1 PLK4 PLK5 PLOD2 PLP2 PLPP2 PLXNB3 PMAIP1 PMCH PNCK PNO1 PNPT1 PODNL1 PODXL2 POF1B POLA1 POLA2 POLD2 POLE2 POLE3 POLQ POLR1B POLR2H POMK POP1 POP7 POU2AF1 POU2F1 POU3F1 POU4F1 PPAT PPFIA3 PPFIA4 PPIF PPIL1 PPM1G PPM1J PPME1 PPP1R14B PPP1R27 PPP1R3G PPP2R2C PPP2R3A PRAME PRB3 PRC1 PRDM13 PRDX1 PRDX4 PRELID3A PRH1 PRICKLE3 PRIM1 PRIM2 PRKCI PRKDC PRKX PRMT3 PROB1 PROM2 PRPF4 PRPS2 PRR11 PRR19 PRR5 PRR5-ARHGAP8 PRR7 PRRG4 PRRX2 PRSS27 PRXL2A PSAT1 PSD3 PSMD11 PSMD14 PSMD2 PSME4 PSMG3 PSPH PTDSS1 PTGES3L PTGFRN PTGR1 PTHLH PTK2 PTPRH PTPRK PTPRZ1 PTTG1 PUS1 PUS7 PXYLP1 PYCR1 PYCR2 PYCR3 QSER1 R3HDM1 RAB10 RAB25 RAB26 RAB38 RAB3B RAB5IF RAC3 RACGAP1 RAD51 RAD51AP1 RAD51AP2 RAD51B RAD54B RAD54L RAET1L RAI1 RANBP1 RANGAP1 RAP2B RAPGEFL1 RARG RASAL1 RASL11B RASSF6 RBBP8 RBBP8NL RBL1 RBM19 RCC1 RCC2 RCCD1 RCOR2 RDH16 RECQL4 REEP2 REEP4 RFC2 RFC3 RFC4 RFC5 RFWD3 RFX7 RGMA RHBDD3 RHBDL1 RHBDL2 RHCG RHNO1 RHOD RHOV RIOK1 RIPK4 RIT1 RMI1 RMI2 RNASE10 RNASE7 RNASEH2A RND2 RNF168 RNF217 RNF222 RNF225 RNF43 RNF7 RNGTT RPA3 RPL22L1 RPL35A RPL39L RPP40 RPS29 RPS6KC1 RPTN RRM1 RRM2 RRP1 RRS1 RSRC1 RTN4IP1 RUMY2 RUMY3 RUMY4 RUNDC3A RUNX2 RYR1 S100A11 S100A16 S100A2 S100A5 S100A7 S100A7A S1PR5 SAC3D1 SACK1A SACK1B SACK1C SACK1D SACK1F SACK1G SACK1H SALL1 SALL4 SAMD12 SAPCD2 SASS6 SBK1 SBSN SCAMP5 SCFD2 SCG5 SCN9A SCT SCUBE3 SDC1 SDCBP2 SDHAF3 SDK1 SDK2 SDR42E1 SDR9C7 SEC14L2 SEC61G SELENOI SEM1 SEMA4B SENP2 SENP5 SEPTIN3 SEPTIN5 SERHL2 SERINC2 SERPINB10 SERPINB11 SERPINB12 SERPINB13 SERPINB2 SERPINB3 SERPINB4 SERPINB5 SERPINB7 SERPINE2 SESN3 SETD4 SFN SFXN1 SGO1 SGO2 SGPL1 SH2D5 SH3BP1 SH3PXD2A SH3PXD2B SH3RF2 SHCBP1 SHISA8 SHMT2 SHOC1 SHOX2 SIAH2 SIGMAR1 SIL1 SIM2 SINHCAF SIPA1L2 SIPA1L3 SIX1 SIX2 SIX3 SIX4 SKA1 SKA3 SKP2 SLAMF9 SLC12A8 SLC13A5 SLC15A1 SLC16A1 SLC16A13 SLC16A9 SLC18A3 SLC1A4 SLC1A5 SLC20A2 SLC25A10 SLC25A13 SLC25A15 SLC25A39 SLC27A2 SLC28A3 SLC29A4 SLC2A1 SLC2A5 SLC33A1 SLC35G1 SLC38A1 SLC39A11 SLC39A2 SLC39A6 SLC3A2 SLC44A1 SLC47A2 SLC4A11 SLC4A3 SLC51A SLC52A1 SLC52A3 SLC5A10 SLC5A3 SLC6A15 SLC6A8 SLC7A1 SLC7A11 SLC7A5 SLC7A8 SLC9A2 SLC9A3 SLC9A7 SLCO1B3 SLURP1 SLURP2 SLX4IP SMAD3 SMARCB1 SMC2 SMC4 SMC6 SMIM35 SMKR1 SMO SMOX SMS SMYD3 SNAI2 SNAPC1 SND1 SNRPB SNRPD1 SNRPD2 SNRPE SNRPF SNRPG SORD SOST SOWAHC SOX11 SOX12 SOX15 SOX2 SOX21 SOX4 SP8 SP9 SPAG5 SPAST SPATA31H1 SPATA46 SPATC1 SPATS2 SPDL1 SPDYE12 SPDYE17 SPDYE2 SPDYE21 SPDYE2B SPDYE3 SPDYE5 SPDYE6 SPHK1 SPINK5 SPP1 SPPL3 SPRED3 SPRR1A SPRR1B SPRR2A SPRR2B SPRR2D SPRR2E SPRR2F SPRR2G SPRR3 SPRR4 SPRR5 SPRYD4 SPTBN2 SPTSSB SQLE SRD5A1 SRPK1 SRPK3 SRPRB SRRM3 SRSF12 SRXN1 SSC4D SSX2IP ST14 ST3GAL3 ST6GALNAC2 STAG1 STAP2 STAR STC2 STEAP1 STIL STK26 STK3 STK39 STMN1 STOML2 STON2 STOX2 STRA6 STRBP STRIP2 STX1A STYK1 STYXL1 SULF1 SULF2 SUMO4 SUSD4 SUV39H1 SUV39H2 SV2A SYNJ2 SYTL1 TAF4B TALDO1 TARS1 TAS2R14 TAS2R38 TASP1 TBCCD1 TBL1X TBL1XR1 TBX1 TBX18 TBX6 TCF19 TCF20 TCF24 TCF3 TCFL5 TCN1 TDP1 TEDC2 TENM4 TESMIN TET3 TFAP2A TFAP2C TFAP4 TFB1M TFB2M TFDP1 TFR2 TFRC TGFA TGFBR3L TGIF2-RAB5IF TGM3 THADA THAP8 THBS2 THNSL1 THOC3 THSD8 TICRR TIGD1 TIGD5 TIMCC TIMELESS TIMM8A TIMM8B TINCR TIPIN TK1 TLCD3A TLK1 TLX1 TLX2 TLX3 TMCC1 TMED3 TMEM106C TMEM116 TMEM117 TMEM132A TMEM14A TMEM154 TMEM158 TMEM17 TMEM171 TMEM177 TMEM200C TMEM238 TMEM38B TMEM40 TMEM41A TMEM44 TMEM52 TMEM54 TMEM79 TMPO TMPRSS11A TMPRSS11D TMPRSS11E TMPRSS13 TMPRSS4 TMTC3 TNC TNFAIP8 TNFRSF13C TNFRSF18 TNFRSF21 TNFSF4 TNK1 TNK2 TNNI1 TNS4 TOMM22 TOMM40 TOMM5 TONSL TOP1MT TOP2A TOP6BL TOPBP1 TP53AIP1 TP63 TP73 TPBG TPD52 TPD52L1 TPI1 TPRG1 TPST1 TPX2 TRAF2 TRAF3 TRAIP TRAPPC9 TRIB3 TRIM16 TRIM17 TRIM2 TRIM29 TRIM45 TRIM59 TRIM7 TRIP13 TRMT10C TRMT6 TRMT61B TROAP TRPA1 TRPM2 TRPS1 TRPV3 TRPV4 TSACC TSHZ2 TSKU TSPAN33 TSPAN5 TTC22 TTC39C TTF2 TTK TTLL12 TTYH1 TUBA1C TUBA3D TUBB TUBB2B TUBB3 TUBG1 TUFT1 TULP1 TULP4 TWF1 TXN TXNRD1 TYMS TYSND1 UBAP2 UBE2C UBE2O UBE2S UBE2T UBE2V2 UBXN7 UCHL1 UCHL3 UCK2 UCN2 UFSP1 UGDH UGT1A1 UGT1A10 UGT1A3 UGT1A4 UGT1A5 UGT1A6 UGT1A7 UGT1A8 UGT1A9 UGT8 UHRF1 ULBP2 ULBP3 UMPS UNC119 UNG UPK1B UPK3BL1 UQCRH UQCRHL URB1 URB2 USH1G USP14 USP31 USP46 UTP25 UTP4 VANGL2 VAX1 VCAN VCX VDAC3 VGF VMA21 VPREB3 VPS37D VPS8 VRK1 VSNL1 VTCN1 VTI1A WASF1 WDHD1 WDPCP WDR4 WDR43 WDR53 WDR62 WDR70 WDR72 WDR74 WDR76 WDR88 WFDC5 WNK2 WNT10A WNT5A WNT7B XDH XG XNDC1N XPNPEP3 XPO5 XPOT XPR1 XRCC2 XXYLT1 XYLB YBX2 YDJC YEATS2 YEATS4 YWHAZ ZBTB12 ZBTB7C ZC3H3 ZC3H8 ZC3HAV1L ZCCHC7 ZDHHC13 ZFAND3 ZFP41 ZFP64 ZFP69B ZGRF1 ZIC2 ZIC5 ZMYND19 ZNF107 ZNF114 ZNF121 ZNF138 ZNF280B ZNF280C ZNF296 ZNF367 ZNF469 ZNF488 ZNF556 ZNF572 ZNF639 ZNF703 ZNF74 ZNF749 ZNF750 ZNF770 ZNF771 ZNF786 ZP3 ZSCAN5A ZWILCH ZWINT

Column: ADVS-12-e09344-s002.xlsx-G_specically_expressed_genes-gene
Genes (1299): A4GALT AAMDC AARS1 ABCA13 ABCC1 ABCC3 ABCC5 ABCF1 ABCF3 ABHD11 ABHD17C ABHD2 ABLIM1 ACACA ACAD9 ACAP2 ACAT2 ACBD3 ACKR3 ACO1 ACOT13 ACOX1 ACP1 ACTL6A ADAM23 ADAM9 ADGRG1 ADH7 ADI1 ADIRF ADM ADRM1 ADSS2 AFDN AHCY AIFM1 AIG1 AIMP2 AK3 AKAP1 AKIP1 AKR1B10 AKR1C1 AKR1C2 AKR1C3 ALDH16A1 ALDH1A1 ALDH3A1 ALDH3A2 ALDOA ALDOC ALG3 ALYREF AMN ANAPC11 ANXA2 ANXA4 AP1S1 AP2M1 APLP2 APOL1 APOL2 APP APTX ARHGAP21 ARHGEF12 ARHGEF35 ARHGEF5 ARL1 ARL13B ARL2 ARPC1A ARTN ASAP2 ASPH ASPSCR1 ATL2 ATN1 ATP11B ATP1A1 ATP1B1 ATP1B3 ATP2A2 ATP5F1B ATP5MC1 ATP5MC3 ATP5ME ATP5PD ATRAID ATXN10 AUP1 B3GALNT2 B3GNT2 B3GNT5 B4GALT1 BAD BAG1 BAG2 BAIAP2 BAIAP2L1 BCAP31 BCAS3 BCL2L1 BCL2L12 BCL3 BCL7A BCL7C BDH1 BEX2 BEX3 BID BIK BLVRA BLVRB BMP7 BNIP3 BOLA1 BOLA3 BOP1 BRCC3 BRIX1 BZW2 C15orf61 C1QBP C1R C1S C1orf21 C1orf35 C22orf39 C6orf132 C8orf82 CA12 CALD1 CALM2 CALML3 CALU CAMSAP2 CANT1 CAPN1 CARHSP1 CARM1 CAV2 CBFA2T2 CBLC CBR1 CBR3 CBX1 CBX3 CCDC126 CCDC190 CCDC34 CCDC47 CCDC51 CCNQ CCT2 CCT3 CCT4 CCT5 CCT6A CCT7 CD151 CD24 CD9 CDC42BPA CDC42BPB CDC42EP4 CDCA7L CDCP1 CDH1 CDH13 CDK16 CDK2AP1 CDK4 CEBPG CELSR1 CENPF CENPW CENPX CEP20 CERS3 CERS4 CERS6 CES1 CETN2 CFAP251 CFAP36 CHCHD10 CHCHD6 CHMP2A CHMP3 CHMP4B CHMP5 CHP1 CHPF CILK1 CISD1 CISD3 CITED4 CKAP4 CKB CKS1B CLCA2 CLDN1 CLDN4 CLDN7 CLMB CLSTN1 CLTA CLTC CLU CMAS CMSS1 CNFN CNIH4 CNN3 CNOT12 COA3 COA6 COCH COMMD1 COMT COMTD1 COPB2 COPRS COPZ2 COQ9 CORO2A COX20 COX5A COX5B COX6A1 COX6B1 CRB3 CREB3 CRELD2 CRIM1 CRIPT CRKL CRYBG3 CSE1L CSRP2 CSTA CSTB CTBP2 CTNNA1 CTNNBIP1 CTNND1 CTTN CTTNBP2NL CUEDC1 CXADR CXCL17 CYB561 CYB5A CYB5R2 CYC1 CYCS CYFIP1 CYP2S1 CYP4F11 CYP4F3 CYSTM1 DAG1 DAPL1 DBI DCAF12 DCAF13 DCBLD2 DCTN1 DCTPP1 DCUN1D1 DCUN1D5 DCXR DDR1 DDT DDX1 DEMA1 DENND2C DERA DESI2 DHCR24 DHCR7 DHRS3 DHX40 DKC1 DLG1 DMAC1 DMKN DNAJB11 DNAJC19 DPH6 DPP3 DPY30 DRG1 DSC3 DSG2 DSG3 DSP DST DSTN DTNB DUSP14 DUSP23 DVL3 DYNC2LI1 DYNLL1 DYNLL2 DYNLT2B DYNLT3 EBNA1BP2 EBP EBPL ECE1 ECI1 ECT2 EEF1AKMT4 EFNA1 EGFR EGLN1 EGLN3 EHBP1 EHF EI24 EID2 EIF2AK4 EIF2B4 EIF2B5 EIF2S2 EIF3B EIF3J EIF4EBP1 EIF4G1 EIF5A2 EIF6 ELF3 ELOC EMC4 EMC8 EMD EMG1 EMP1 EMP2 ENAH ENDOG EPCAM EPHX1 EPN2 EPRS1 EPS8L2 ERAL1 ERF ERG28 ERI3 ERMP1 ERO1A ESRP1 ETFB EVPL EXOC6B EXOSC3 EXOSC4 EXOSC5 EXOSC7 EXT1 F11R F3 F8A1 FABP5 FADS1 FADS2 FAH FAHD1 FAM110C FAM114A1 FAM135A FAM162A FAM20B FAM234A FAM3A FAM89A FANCL FARP1 FASN FASTKD4 FAT1 FAT2 FBL FBLN1 FBXO27 FBXO45 FDFT1 FDPS FDXR FERMT1 FGFBP1 FGFR2 FH FKBP2 FKBP4 FKBP9 FLAD1 FLNB FLYWCH2 FN3KRP FNBP1L FOXE1 FOXK1 FOXK2 FRMD6 FSCN1 FST FTSJ3 FUNDC1 FXR1 FXYD3 FYTTD1 FZD6 G6PD GABRE GADD45A GALNT3 GAMT GAN GAPDH GBP6 GCFC2 GCLC GCLM GCNT2 GCSH GDI1 GFM1 GFPT1 GGCT GGH GIPC1 GIT1 GJB2 GJB5 GJB6 GLO1 GLRX2 GLRX3 GLTP GMNN GMPS GNG12 GNPNAT1 GOLIM4 GOT1 GOT2 GPC1 GPC3 GPD2 GPI GPNMB GPR87 GPS1 GPX2 GRB7 GRHL1 GRHL2 GRHPR GSR GSS GSTA1 GSTA4 GSTM2 GSTM3 GSTM4 GSTP1 GTF3C2 H1-0 H2AJ HACD3 HAP1 HAS3 HDAC2 HDGF HDGFL3 HDHD5 HEBP1 HEBP2 HES1 HEY1 HGS HIBADH HILPDA HINT2 HK1 HK2 HM13 HMGA1 HMGB3 HMGCR HMGCS1 HOMER3 HOOK2 HPRT1 HRAS HSBP1 HSD17B1 HSD17B8 HSP90B1 HSPB1 HSPBP1 HTATIP2 HTATSF1 HYOU1 IARS2 ID1 IDH1 IFI27 IFITM3 IFT172 IFT27 IFT38 IFT54 IFT74 IGF1R IGF2BP2 IGF2BP3 IGFBP2 IGFBP3 IGFBP4 IGSF3 IL1RAP ILF2 IMPA2 IQANK1 IRF6 ISOC2 ITGA2 ITGA6 ITGB4 ITGB8 ITPKC ITPRID2 JAG1 JPT1 JPT2 JUP KCMF1 KCNE3 KCNK1 KCTD1 KDELR2 KDM1B KDM3A KDM5B KEAP1 KIAA1217 KIAA1671 KIF13A KIF16B KIF21A KIF3B KLF3 KLF5 KLHL42 KLHL7 KLK10 KLK11 KMT5A KNOP1 KPNA2 KREMEN1 KRT10 KRT14 KRT15 KRT16 KRT17 KRT18 KRT19 KRT5 KRT6A KRT8 KRTCAP3 LAD1 LAGE3 LAMA5 LAMC1 LAPTM4B LARP6 LDLR LDOC1 LGALS3BP LIMA1 LIMK2 LLGL2 LMNA LMO4 LPCAT3 LPP LRATD1 LRP12 LRPPRC LRRC1 LRRC59 LRRC8A LRRC8B LSG1 LSM5 LSR LTBP3 LTBP4 LTBR LY6K LYPD3 LYPLAL1 MACROD1 MAFG MAGEA3 MAGEA4 MAGEA6 MAGEF1 MAL2 MALSU1 MANBAL MANSC1 MAOA MAP1B MAP1LC3A MAP3K13 MAP4K3 MAP7 MAPK10 MAPK13 MAPK6 MAPRE3 MARCKS MCCC1 MCFD2 MCRIP2 MCTS1 MCUR1 MDGA1 MDK ME1 MEA1 MECOM MED19 MEIS2 MELTF MESP1 METRN METTL26 METTL27 MGST1 MGST2 MIEN1 MIF MIMS2 MIX23 MLF1 MLF2 MMAB MORC4 MORN2 MPHOSPH10 MPLKIP MPST MPV17 MPZL1 MPZL2 MRPL12 MRPL14 MRPL15 MRPL17 MRPL19 MRPL24 MRPL27 MRPL3 MRPL33 MRPL35 MRPL36 MRPL37 MRPL40 MRPL41 MRPL47 MRPL51 MRPL55 MRPL58 MRPS12 MRPS18A MRPS2 MRPS22 MRPS23 MRPS26 MRPS34 MRPS7 MSANTD3 MSH2 MSH6 MSMO1 MSRB1 MT1X MTA3 MTCH2 MTHFD1L MTMR1 MTUS1 MTX1 MTX2 MUC4 MXRA7 MYH14 MYO10 MYO1B MYO1C MYO1D MYO6 MYOF MZT2B NAA10 NAA20 NAALADL2 NAE1 NAV1 NAXE NCBP2 NCBP2AS2 NCKAP1 NDRG1 NDUFA1 NDUFA6 NDUFA8 NDUFAB1 NDUFAF4 NDUFAF8 NDUFB10 NDUFB4 NDUFB5 NDUFB6 NDUFB9 NDUFS2 NDUFS6 NDUFV1 NECTIN1 NECTIN2 NECTIN4 NEDD4L NELFE NENF NET1 NFE2L1 NFE2L2 NFE2L3 NFIB NHERF1 NHSL1 NIBAN2 NIFK NIPSNAP2 NIT2 NLN NMB NMD3 NME1 NME2 NME4 NMT1 NOL3 NOTCH3 NPL NPLOC4 NPM3 NQO1 NR2F6 NRBP1 NSDHL NT5C3B NTHL1 NTM NTPCR NTRK2 NTS NUCB2 NUDT1 NUDT2 NUDT8 NUP85 NUPR1 NUSAP1 OAS1 OAS3 OAT OLFM1 OPA1 ORAI3 OSBPL1A OSGIN1 OXLD1 P4HB PACSIN3 PAFAH1B3 PAICS PAIP1 PALLD PANX2 PARD3 PARL PATJ PAWR PCBD1 PCCB PCYOX1 PCYT1A PCYT2 PDAP1 PDCD10 PDCD5 PDIA4 PDIA6 PDLIM1 PDLIM4 PDP1 PDRG1 PEDS1 PEMT PER2 PERP PES1 PEX13 PFDN2 PFDN4 PFDN6 PFN2 PGD PGM2 PGRMC1 PHB1 PHGDH PHLDA1 PHLDA2 PHLDA3 PHLDB2 PHLDB3 PIAS3 PIGX PIR PITX1 PKM PKP1 PKP3 PKP4 PLAAT3 PLAGL2 PLAU PLCD1 PLD1 PLD3 PLEKHA5 PLGRKT PLOD2 PLPP2 PLS3 PLXNB2 PNO1 POLD2 POLDIP2 POLR1C POLR2F POLR2H POLR2I PON2 POP7 POR PPFIBP1 PPIA PPIC PPL PPM1G PPM1L PPME1 PPP1R14B PPP1R16A PPP4R1 PRAME PRDX1 PRDX2 PRDX4 PRDX5 PRDX6 PRELID3B PRKCI PRMT1 PRPF19 PRPSAP1 PRR5 PRRG4 PRXL2A PSD3 PSMA4 PSMB1 PSMB5 PSMB7 PSMC3 PSMC4 PSMC5 PSMD10 PSMD11 PSMD12 PSMD14 PSMD2 PSMD3 PSMD4 PSMD7 PSMD8 PSME3 PSMG1 PSMG3 PTGFRN PTGR1 PTK2 PTK7 PTMS PTN PTPN13 PTPRF PTPRK PTPRZ1 PTRH1 PTRH2 PTS PTTG1 PUF60 PYCR1 PYCR2 QSER1 RAB10 RAB11A RAB13 RAB1A RAB25 RAB2A RAB34 RAB3B RAB40B RAB5IF RAB6B RAC1 RAC3 RALB RALY RAMAC RANBP1 RANGAP1 RAP2B RAPGEF5 RAPGEFL1 RASSF9 RBBP8 RBFOX2 RBM42 RBM8A RBP1 RBP7 RCN1 RCN2 RDH10 REXO2 RFC4 RGS12 RGS9 RHEB RHOD RHOV RIGI RIT1 RMND5A RND3 RNF168 RNF187 RNF217 RNF40 RNF43 RNF7 ROMO1 RPF2 RPIA RPL22L1 RPL39L RPP25L RRAGA RRM1 RRP1 RRS1 RSRC1 RTKN RTL8A RTL8C RUSC1 RUVBL1 RUVBL2 S100A11 S100A13 S100A14 S100A16 S100A2 S100A6 SACK1B SACK1D SACK1H SAMD12 SAMD4B SANBR SC5D SCCPDH SCD SCN9A SCNN1A SCPEP1 SCRN1 SDC1 SDC4 SDCCAG8 SDF2L1 SDK1 SEC61G SELENOI SELENOM SELENOP SEM1 SEMA4B SENP2 SENP5 SERPINB13 SERPINB3 SERPINB5 SERPINH1 SF3B4 SF3B6 SFN SFXN4 SGPP2 SH3GL1 SH3PXD2A SH3YL1 SHC1 SIGMAR1 SIPA1L2 SIPA1L3 SLC10A3 SLC1A5 SLC20A2 SLC25A1 SLC25A39 SLC25A5 SLC26A2 SLC2A1 SLC33A1 SLC35B1 SLC39A11 SLC39A4 SLC39A6 SLC39A7 SLC44A1 SLC4A1AP SLC52A2 SLC6A8 SLC7A11 SLC7A8 SLCO3A1 SLPI SMAD3 SMARCA1 SMARCD2 SMS SMU1 SMYD3 SNRNP25 SNRPA1 SNRPC SNRPD1 SNRPD3 SNRPE SNRPF SNRPG SNU13 SORD SOWAHC SOX15 SOX2 SOX4 SPARCL1 SPAST SPATC1L SPINT1 SPINT2 SPR SPRYD7 SPTBN1 SPTSSA SQLE SRD5A3 SREBF1 SREBF2 SRP68 SRPK1 SRPRB SSR3 SSR4 ST13 ST14 STAP2 STARD10 STEAP1 STK3 STOML2 STRAP SUCLG1 SULT2B1 SUMO2 SUN1 SURF2 SURF6 SUSD4 SVIL SWI5 SYNGR1 TACC2 TACO1 TACSTD2 TALDO1 TANC1 TANC2 TARS1 TBC1D2 TBC1D7 TBL1X TCEAL3 TCEAL4 TCEAL8 TCEAL9 TESK1 TEX261 TFAP2A TFDP2 TFG TFRC TGFA TIMCC TIMM13 TIMM23 TIMM50 TIMM8A TIMM8B TIPRL TJP1 TKT TLCD1 TM4SF1 TM7SF2 TMED3 TMEM11 TMEM116 TMEM132A TMEM141 TMEM147 TMEM14A TMEM158 TMEM214 TMEM238 TMEM40 TMEM41A TMEM41B TMEM54 TMEM63B TMEM9 TMEM97 TMEM98 TMPRSS4 TMTC3 TNFAIP2 TNFRSF1A TNFRSF21 TNFSF10 TNRC18 TNS4 TOM1L1 TOMM20 TOMM22 TOMM40 TOMM5 TOP2A TOPORS TP53I3 TP63 TPBG TPD52L1 TPI1 TPM1 TPX2 TRAF4 TRAF7 TRAP1 TRIM16 TRIM2 TRIM24 TRIM28 TRIM29 TRIP6 TRMT10C TRMT61B TSEN34 TSLIG3A TSPAN13 TSPAN6 TSPAN7 TSPYL5 TSR1 TST TTC9 TTLL12 TUBA1C TUBB TUBB4B TUBG1 TUFT1 TUSC3 TWF1 TXN TXNDC17 TXNRD1 UAP1 UBA1 UBAP1 UBAP2 UBE2O UBE2R2 UBE2S UBE2T UBE2Z UBL4A UBXN2A UBXN7 UCHL1 UCHL3 UCK2 UFD1 UGDH UMPS UNC45A UPK1B UQCC2 UQCC3 UQCC4 UQCC6 UQCR10 UQCRC1 UQCRFS1 USP46 USP5 VARS1 VBP1 VCF1 VCL VCP VDAC2 VEGFA VGLL4 VKORC1L1 VMA21 VPS25 VRK2 WASL WDR43 WDR45B WDR72 WFDC2 WIPI1 WNT5A WNT7B WWOX WWTR1 XPOT XPR1 XXYLT1 YAP1 YBX3 YEATS2 YES1 YIF1A YIPF3 YKT6 YWHAE ZBTB33 ZDHHC3 ZDHHC4 ZDHHC9 ZFPM1 ZNF185 ZNF593 ZNF639 ZNF664 ZNF750 ZNF770 ZNRD2

Column: ADVS-12-e09344-s002.xlsx-H_four_TF_co-expressed_gene-gene
Genes (119): A4GALT ABCC1 ACAP2 ACTL6A AKR1B10 AKR1C1 AKR1C2 AKR1C3 ALG3 ATP11B B3GNT5 BDH1 BID BMP7 CBLC CBX1 CERS6 CLDN1 COA6 DAPL1 DCUN1D1 DLG1 DNAJB11 DSC3 DSP DTNB ECT2 EEF1AKMT4 EIF4G1 FBXO45 FOXE1 FOXK1 FRMD6 FYTTD1 GAPDH GBP6 GCLC GRHL1 GRHL2 HAP1 HK2 HSPB1 IGF2BP2 IGF2BP3 IL1RAP ILF2 IRF6 JAG1 JUP KLF5 KRT10 KRT14 KRT15 KRT16 KRT17 KRT19 KRT5 KRT6A LAD1 LRRC1 LSG1 LYPD3 MAGEF1 MALSU1 MAP3K13 MRPL47 MUC4 NAV1 NDRG1 NDUFB5 NET1 NFE2L2 OPA1 PAICS PARD3 PCYT1A PERP PHLDB3 PIGX PKP1 PLD1 POLR2H PSD3 PSMD2 PTPRZ1 RAP2B RFC4 RNF168 RNF217 RNF7 S100A11 S100A16 S100A2 SDC1 SDK1 SENP2 SIPA1L2 SLC25A39 SLC2A1 SNRPE SNRPG SOWAHC SOX2 SQLE TFRC TGFA TIMCC TMEM41A TMEM54 TOMM40 TP63 TPD52L1 TRIM29 TRMT10C TUBG1 UBXN7 XPR1 XXYLT1 ZNF750
